Paper: PMC10275265
Source: Rummagene, which extracts columns of genes from supplementary tables. Genes are given as human symbols even where the study used another organism, and not in the table's order.

Column: supp_079620.123_Supplemental_Table_S1.xlsx-Table_S1-Known_or_plausible_Human_Gene_s_a
Caption: Supplemental Material
Genes (29): ADAT1, BPNT2, DDX1, DUS1L, DUS2, DUS4L, ELAC2, NSUN2, PUS1, PUS3, PUS7, RPUSD2, RTCB, TARBP1, THG1L, THUMPD1, TRDMT1, TRIT1, TRMT1, TRMT10A, TRMT10B, TRMT13, TRMT44, TRMT5, TRNT1, TRUB1, TSLIG1, XRN1, XRN2
